Paper: PMC13652782
Gene lists read by software from the paper's tables and supplementary files (Rummagene). Names were converted to human gene symbols, whatever the organism studied; row order is not kept.

Column: v1.xml-Table_2-Gene
Genes (16): ARID1A, DAXX, EIF2AK4, FGFR1, HRAS, MEN1, MUTYH, MYCL, NOTCH3, NRAS, PIK3C2G, PTEN, RB1, STK11, TP53, TSLIG3B

Column: 12022_2026_9936_MOESM3_ESM.xlsx-Supplementary_Table_S3-Unnamed_2
Genes (74): AGO2, ANKRD11, APH1A, ARHGAP23, ARID1A, ARID1B, ARID2, BRSK1, CACNA1C, CCDC40, CDH23, CEP41, CHD2, CLTCL1, CPAMD8, DAXX, DNAH10, EGFR, EIF2AK4, ERCC3, FANCI, FAT1, FGFR1, FOXA1, GARS1, GJB2, HJV, HLA-A, HLA-B, HRAS, ING2, INS, JAK1, KDM5A, KDM5C, KEAP1, KIAA0586, KLLN, KPNA5, LRP8, LZTR1, MDC1, MEN1, MGAM, MME, MSH3, MUTYH, MYCL, NCOR1, NOTCH3, NRAS, PBRM1, PIK3C2G, POTEH, PPP2R1A, PTEN, RB1, ROGDI, ROS1, SAMD9L, SLC45A2, SLC7A7, SPEN, STAG2, STK11, TET1, TEX14, TH, TP53, TSLIG3B, UCKL1, USP9X, ZAN, ZFHX3
